Paper: PMC9869674
Source: Rummagene, which extracts columns of genes from supplementary tables. Genes are given as human symbols even where the study used another organism, and not in the table's order.

Column: fsurg-09-1060036.nxml--Characteristics
Caption: 0.542 (0.366–0.805), P = 0.002 were determined as biomarkers correlated to prognostic (Figure 6, **Tables 3**)  Univariate Cox proportional hazard regression modelHazard ratio (95% CI)PLIN4PTGS2G6PDSLC40A1GPT2
Genes (5): G6PD, GPT2, PLIN4, PTGS2, SLC40A1
